Gene lists read by software from the paper's tables and supplementary files (Rummagene). Names were converted to human gene symbols, whatever the organism studied; row order is not kept.

Genes (46): ABHD17C, ADRB1, BICDL2, BMPR1B, C2, C3, CD8B, CHN2, CLSPN, CNNM1, CPA1, DDN, DKK4, DNAJC6, EEPD1, ERBB4, FOXP2, GPR3, HOXA10, HOXA9, ISLR2, MAPRE2, MICU3, MYBPH, NHERF1, NT5C1A, PDE4B, POU2F2, PPP1R3B, PTCHD4, PVALB, RASGEF1A, RASGRP3, RNASEH2A, RNF150, SLC16A9, SLC24A2, SLC30A2, SLC38A3, SLC9B2, SOWAHB, SPRY3, TEKT3, THRSP, TPX2, TRIM67
Column: Table_4.XLSX-The_overlapping_genes-Gene_name
Caption: the ATAC-seq and RNA-seq data sets. A total of 47 overlapping genes were identified (**Supplementary Table 4**)  Click here for additional data file

Genes (223): ABCC2, ABHD17C, ACE2, ACOT12, ADCY10, ADGRF3, ADIRF, ADPRH, ADRA1B, ADRB1, AKAP1, ALDH3A1, ALDH8A1, ANKEF1, ANKRD1, ANPEP, ATP6V0D2, B3GALT1, B3GAT1, B4GALT6, BARD1, BEST4, BICDL2, BMP1, BMPR1B, C11orf52, C1QTNF7, C2, C3, C4A, C7, CASQ2, CASS4, CCK, CCL21, CCNP, CD226, CD244, CD40LG, CD8B, CDH2, CEBPA, CEP112, CHN2, CHRDL2, CHRM4, CHRNA10, CHRNB2, CIDEC, CLEC2L, CLSPN, CNNM1, COCH, CPA1, CPA5, CPNE7, CRACR2A, CRH, CRYAB, CYP26B1, CYP4B1, DAPK3, DDIAS, DDN, DEDD2, DGAT2, DKK4, DLK1, DNAJA4, DNAJB1, DNAJC6, DUSP4, EEPD1, EID2, ELAVL3, ENTPD3, ERBB4, ESRRB, FAM151A, FAM194C, FAT2, FBXO41, FERMT3, FFAR4, FGF10, FOXP2, GGN, GJA1, GP1BA, GPR3, GYG2, H1-3, HAMP, HBQ1, HKDC1, HOXA10, HOXA9, HOXC10, HOXD10, HOXD3, HSPB8, IER3, IL18R1, INMT, IQCH, ISLR2, KCNJ14, KIF2C, KLB, LAX1, LEP, LEPR, LHFPL5, LIPG, LRP2, LRPAP1, MAP4K1, MAPK4, MAPRE2, MC1R, MGST1, MICU3, MIGA2, MINDY4, MME, MMP25, MTFP1, MUSK, MYBPH, MYO19, MYO1H, NCAM1, NECAB2, NES, NFKB2, NHERF1, NMNAT2, NT5C1A, NUP210L, NWD1, NXPH4, OPRL1, OSGIN1, PAH, PALLD, PDE4B, PDE6B, PERP, PEX11A, PLK3, POU2F2, PPP1R3B, PTCHD4, PTGS2, PVALB, RAB30, RASGEF1A, RASGRP3, RCAN1, RELB, RFLNA, RIMS4, RNASEH2A, RNF150, RNF223, RPS6KL1, RUNDC3A, SACK1C, SAG, SCD, SDR16C5, SEL1L2, SFRP1, SFRP2, SFRP4, SFRP5, SH3KBP1, SLC16A9, SLC20A1, SLC20A2, SLC24A2, SLC27A4, SLC28A1, SLC30A2, SLC35B2, SLC35E4, SLC36A2, SLC38A3, SLC6A12, SLC6A6, SLC9B2, SNAI3, SNX32, SOWAHB, SPACA1, SPATA4, SPRY3, ST8SIA2, STIP1, TEKT3, THOC6, THRSP, TMC8, TMEM269, TNNT2, TPX2, TRIM55, TRIM67, TRPM5, TRPV4, TSPO, TSSK2, TUBB1, TULP2, UCK2, UPK1A, VEGFA, VWA5B2, WDR90, XCR1, XIRP2, ZIC4, ZNF48
Column: Table_3.XLSX-Sheet1-Gene_name
Caption: within groups, but different between groups. Detailed information for all DEGs is shown in **Supplementary Table 3**  Click here for additional data file

Genes (1290): ABCA3, ABCA4, ABHD17C, ABLIM3, ABR, ABTB3, ACAT1, ACER3, ACOT6, ACP4, ACSF2, ACSL4, ACSM3, ACTG1, ACVR1, ACVR2B, ACYP1, ADA, ADAM17, ADAM19, ADAMTSL1, ADCY2, ADCY6, ADCY7, ADCY8, ADGRB1, ADK, ADNP, AFDN, AFF1, AGBL3, AGFG2, AGMAT, AGT, AHCYL1, AK1, AKIRIN1, AKT2, ALAD, ALDH3A2, ALDH3B1, ALDOA, ALDOC, ALPK2, AMHR2, AMOT, AMPD1, ANGPT1, ANGPTL2, ANKRD28, ANKRD44, ANKRD55, ANKS1B, ANKS3, ANO5, ANP32A, ANXA7, AP1S2, AP3M2, APAF1, APBB2, APC, APOB, APOD, AR, ARAF, ARAP3, ARF3, ARFGAP1, ARG2, ARHGAP10, ARHGAP24, ARHGEF10L, ARHGEF11, ARHGEF2, ARHGEF37, ARHGEF6, ARID1A, ARID5B, ARL11, ARL2, ARL2BP, ARL4D, ARL6, ARL6IP1, ARL8B, ARMC12, ARPC1A, ARPP21, ASAH2, ASAP1, ASB1, ASB11, ASB12, ASB14, ASB15, ASCC1, ASCL5, ASNS, ASPH, ASS1, ASTN2, ASXL2, ATG4D, ATG7, ATL2, ATP10B, ATP13A3, ATP1B2, ATP23, ATP2A1, ATP2B2, ATP6V1E2, ATP8B1, ATRX, ATXN1, ATXN7, AVIL, AXIN2, B3GNT5, B4GALNT2, BACE1, BAHCC1, BAIAP2, BANF2, BCAR1, BCAR3, BCL9L, BCR, BDH1, BEND5, BFAR, BICRAL, BLMH, BMPR1B, BNC2, BNIP3L, BRAF, BRICD5, BRWD1, BTBD2, C1QA, C3, CAB39, CACHD1, CACNA1H, CACNA1I, CACNA1S, CACNA2D1, CACNB1, CACNB2, CACNG6, CALD1, CALML6, CAMK2A, CAMK2B, CAMK2G, CAMKK2, CAMSAP2, CAMTA1, CAPN10, CAPZB, CARNS1, CASKIN1, CASKIN2, CASQ1, CAST, CASZ1, CATSPER3, CAVIN1, CBFA2T3, CBX5, CCDC160, CCDC167, CCDC28B, CCDC47, CCDC63, CCDC71, CCDC8, CCDC81, CCM2, CCNDBP1, CCNF, CD248, CD276, CD36, CD40, CD83, CD8A, CD99L2, CDC42, CDC42EP3, CDC42EP4, CDH15, CDHR4, CDK8, CDR2L, CEACAM16, CEBPG, CELF2, CFAP221, CFLAR, CGN, CHAC1, CHD4, CHI3L1, CHI3L2, CHIC1, CHL1, CHN2, CHRNA1, CHRNA7, CHRND, CHST15, CIITA, CKAP5, CKM, CLASP2, CLCN1, CLCN3, CLDN25, CLEC3B, CLIP2, CLMP, CLSPN, CMBL, CMKLR2, CMYA5, CNBP, CNGA2, CNKSR3, CNOT2, CNPY3, COIL, COL5A1, COL6A5, COLQ, CPEB3, CPNE3, CPPED1, CRAMP1, CRAT, CREB3L2, CREB3L4, CRHR2, CRY2, CRYBB3, CRYL1, CSDE1, CSGALNACT1, CTBP2, CTNNA3, CTNNBIP1, CTSB, CTSC, CTSF, CTTN, CTXN3, CUX1, CX3CR1, CXADR, CXCL12, CXCR2, CXXC1, CXXC5, CYP21A2, CYRIA, CYSLTR2, CYTIP, DACT3, DAPK2, DCAF8, DCSTAMP, DCUN1D2, DDAH1, DDIT4, DDO, DDX1, DDX50, DDX59, DEAF1, DENND1B, DENND2A, DERL3, DGKE, DHRS3, DHRS7B, DHRS7C, DIPK1A, DISP1, DKK2, DKK4, DLG1, DMBT1, DMD, DMTN, DNAH5, DNAH6, DNAJB5, DNAJB6, DNAJC6, DNAL4, DOK3, DPF3, DPYSL5, DRC9, DTNB, DTX2, DUS1L, DUSP6, DYNLT1, DYRK1A, DYSF, DZIP1, ECHDC1, ECHDC2, ECHDC3, EDNRB, EEF1A1, EEF1A2, EEPD1, EFCAB6, EFNB2, EGF, EGLN2, EHD1, EIF1AX, EIF3B, EIF4EBP2, ELF5, ELMO2, ELOVL5, EML1, EML4, ENO3, ENO4, ENOX1, ENOX2, EPHA5, EPHB4, EPN2, ERBB4, ERCC6L2, ERGIC1, ERGIC3, EVC, EXOG, EXT2, F10, F8A1, FADD, FAIM, FAM107A, FAM107B, FAM110B, FAM111A, FAM171A1, FAM178B, FAM184B, FAM222A, FARP1, FARP2, FBP2, FBXL2, FBXL4, FBXO31, FBXO40, FDXR, FEM1A, FERMT2, FGD2, FGD4, FGF1, FGF6, FHIP1A, FHL3, FIBIN, FILIP1L, FKRP, FLRT1, FLVCR2, FMO1, FNDC3B, FOLR2, FOSL2, FOXK2, FOXN3, FOXO3, FOXP1, FOXP2, FOXP3, FREM1, FSBP, FUS, FYCO1, FYN, FZD2, G0S2, GABBR1, GABRR1, GADL1, GAL3ST3, GALM, GALNT11, GALNT16, GALNT2, GAREM1, GARRE1, GAS7, GATAD2A, GATD1, GBP2, GCAT, GDNF, GFOD1, GGT5, GGTA1, GHDC, GHR, GIGYF1, GLDC, GLT8D2, GM2A, GMPR, GNA12, GNAI2, GNAQ, GNB5, GNG4, GNPAT, GNPTAB, GOLPH3L, GPCPD1, GPD1, GPD2, GPHB5, GPR183, GPR52, GPRASP1, GPRASP3, GPRC5C, GRAMD2A, GRAMD4, GRAP2, GRB10, GREB1, GREB1L, GRIPAP1, GRK3, GRM4, GRXCR2, GSE1, GSN, GTF2H2, GUCY2C, GULP1, GXYLT1, H3C6, HACD1, HADH, HCFC1, HDAC5, HDAC8, HDHD5, HIPK3, HIVEP1, HK2, HMOX2, HNRNPF, HNRNPUL1, HOOK1, HOPX, HOXA3, HOXC6, HOXD1, HPCAL4, HPN, HRC, HRH1, HS3ST5, HS6ST1, HSBP1L1, HSD11B1, HSPA12B, HSPG2, HTR1E, HTRA1, HTT, HVCN1, IDE, IFFO2, IFT38, IGF2BP2, IGFBP5, IGSF1, IGSF9B, IKZF2, IL13, IL17REL, IL2RG, IL4I1, IL4R, IL6ST, INKA2, INPP5K, IP6K3, IPO13, IQSEC1, IRAG1, IRAK1BP1, IRS1, ISLR, ITGA7, ITGAM, ITIH2, ITM2B, JADE1, JAK1, JARID2, JDP2, JMJD1C, JPH1, KANK1, KAT6B, KAZN, KCNA3, KCNB1, KCNIP2, KCNJ12, KCNJ15, KCNJ16, KCNJ9, KCNK3, KCNK9, KCNN1, KCNQ5, KCNS3, KCTD16, KCTD6, KDELR2, KDM2B, KDM3B, KDM4B, KDM6A, KIAA0513, KIAA1191, KIAA1217, KIAA1549L, KLF12, KLHDC3, KLHDC7B, KLHDC8B, KLHL23, KLHL28, KLHL3, KLHL31, KLHL33, KLLN, KMT5C, KPNA6, KY, L3HYPDH, LAD1, LAMA2, LAMB2, LAPTM4A, LAS1L, LCK, LDHA, LDHC, LDHD, LDLR, LDLRAD1, LDLRAD4, LECT2, LFNG, LGALS2, LGALS3BP, LGALSL, LGI1, LGI4, LIMCH1, LIMD2, LIN7A, LMAN2L, LMO7, LMOD1, LMOD3, LNX1, LOXHD1, LOXL2, LPAR1, LPAR2, LRATD1, LRMDA, LRRC27, LRRC8D, LRRC8E, LRRK2, LRRTM2, LY6G5C, LY86, LYN, LYPD6B, LZTFL1, MAB21L1, MADD, MAGED1, MAGEH1, MAGI2, MAK, MANBA, MAP2K6, MAP3K4, MAP3K9, MAPRE2, MARCKS, MARK1, MAST4, MBNL1, MBOAT2, MCC, MCCC1, MCF2L2, MCFD2, MCRS1, MDK, MECP2, MED14, MED26, MEF2C, MEF2D, MEGF11, MEIKIN, MEIS2, MEN1, MEOX1, METTL25, MFAP4, MGAM, MGAT1, MICAL3, MICU3, MIDEAS, MIER2, MKNK2, MKRN2OS, MLF1, MLIP, MMP14, MMP15, MMP16, MOBP, MON1A, MORC4, MOSPD2, MPDZ, MPI, MRLN, MRPL34, MRPL39, MRPL4, MRTFA, MSS51, MTAP, MTCH1, MTFMT, MTMR1, MTUS1, MYBPC1, MYBPC2, MYBPH, MYCT1, MYH4, MYL1, MYLK2, MYLK4, MYOM2, MYOZ1, MYOZ3, NAA40, NAA60, NACC1, NAV2, NAV3, NCK2, NCOR2, NDRG4, NDUFC1, NDUFS5, NEDD1, NEDD4L, NEK11, NEK5, NEK6, NEK7, NFAT5, NFATC3, NFATC4, NFIB, NFIL3, NFIX, NFYC, NHERF2, NKX6-3, NMNAT1, NOP9, NOTCH3, NOX4, NPLOC4, NPTX2, NR1D2, NSD3, NSMAF, NT5C1A, NT5C3A, NTMT2, NTN3, NUAK1, NUAK2, NUDT3, NUMA1, NYX, OAS2, OAZ1, OLFML1, OMA1, OMD, OPLAH, OPN4, OPRD1, OSBPL6, OSR2, OTULINL, OXTR, P2RY2, P3H2, P4HA3, PAF1, PAK1, PAK4, PALM2AKAP2, PALMD, PANK4, PANX1, PARD6B, PAX3, PBX1, PBX2, PCBD1, PCBP2, PCDH20, PCYOX1, PCYT1A, PDE4A, PDE4B, PDE4D, PDE7A, PDE7B, PDE9A, PDGFC, PDGFRA, PDGFRL, PDHB, PDIK1L, PDK3, PDP1, PDRG1, PEBP4, PFKFB1, PFKFB3, PGM1, PGRMC1, PHF12, PHF21A, PHKA1, PHOSPHO1, PIGA, PIGZ, PIK3C2B, PIK3R1, PITPNC1, PKDCC, PKM, PKN1, PKN2, PLA2G4A, PLA2G4E, PLCB1, PLCD4, PLCH2, PLCL2, PLD1, PLEKHA8, PLEKHG1, PLEKHH3, PLPP1, PLPP4, PLPPR2, PLXNB2, PM20D2, PMEPA1, PMVK, PNRC2, POC1B, PODXL2, POLD4, PON3, POPDC2, POU2F2, POU3F1, PPARG, PPCDC, PPFIBP2, PPM1J, PPM1L, PPM1M, PPP1R10, PPP1R14C, PPP1R1A, PPP1R2, PPP1R3B, PPP2CB, PPP2R2C, PPP3CA, PPP6R3, PRICKLE1, PRKACA, PRKAR1A, PRKAR1B, PRKCG, PRKCQ, PRR5L, PRR7, PRRC2B, PRRG1, PRRT2, PSAT1, PSD3, PSTPIP2, PTCH2, PTER, PTGES, PTK2, PTK2B, PTMS, PTP4A3, PTPN12, PTPN3, PTX3, PVALB, PWWP2B, PXDN, PXK, PXN, PYGM, QDPR, RAB11FIP4, RAB17, RAB21, RAB2A, RAB3IL1, RAB4B, RAB7A, RABEP1, RABGAP1L, RABGGTA, RABGGTB, RAC2, RAD54L2, RALA, RALB, RAP1A, RAP1GAP2, RAPGEF2, RARA, RARG, RASGEF1B, RASGRP3, RASSF2, RASSF5, RASSF6, RB1CC1, RBFOX2, RBMS2, RBPMS, RCL1, RCN3, RCSD1, RERE, RFFL, RFTN1, RFTN2, RFX7, RGMA, RGMB, RGN, RGS7, RGS8, RGS9, RHEB, RICTOR, RIMBP2, RIMS3, RLN2, RNASEH2A, RNF144B, RNF150, RNF185, RNF212, RNF216, RNF24, RNF8, ROBO3, RORA, RPGR, RPL13A, RPL3L, RPS15, RPS16, RPS6KA3, RPS6KA6, RRBP1, RRP36, RTKN, RTL1, RTL5, RUBCNL, RXRA, RXRG, S100A13, S100A16, SALL2, SAMD3, SAMD7, SASH1, SAV1, SBF2, SBK1, SBNO2, SCN1B, SCN4A, SCN4B, SCNM1, SCNN1B, SDC3, SDK2, SEL1L3, SEMA3C, SEMA4D, SEMA5B, SEMA6A, SEMA6D, SERINC2, SERPINB11, SERPINF1, SETBP1, SETD4, SETD5, SETX, SGCG, SGF29, SGMS2, SH3BP5, SH3D19, SH3RF2, SH3RF3, SHANK3, SHISA2, SHISA3, SHKBP1, SIAH1, SIGIRR, SIL1, SIM1, SIPA1L1, SIRAL2, SIX1, SIX2, SIX4, SIX5, SLC12A5, SLC12A6, SLC12A9, SLC16A10, SLC16A2, SLC16A3, SLC16A5, SLC16A9, SLC22A11, SLC22A23, SLC25A1, SLC25A29, SLC25A30, SLC25A34, SLC25A42, SLC29A3, SLC38A3, SLC38A9, SLC41A3, SLC43A2, SLC44A1, SLC45A4, SLC4A7, SLC5A1, SLC6A20, SLC6A9, SLC71A1, SLC7A2, SLC7A8, SLC9A7, SLC9B2, SLFNL1, SLPI, SMAD1, SMAD3, SMAD7, SMARCD3, SMCO1, SMG6, SMIM5, SMPDL3A, SMTN, SMYD1, SNAPC1, SNRPB, SNTA1, SNTB1, SNX15, SOBP, SOCS1, SORBS1, SORD, SOS2, SOWAHB, SOX6, SOX8, SOX9, SP2, SP7, SPAG11B, SPAG8, SPATS2, SPECC1L, SPOCD1, SPOCK2, SPOP, SPPL2A, SPRY3, SPRYD3, SPRYD7, SPZ1, SQOR, SRPRA, SSTR3, ST14, ST3GAL2, ST3GAL4, ST3GAL6, ST7, STAT3, STAT5B, STEAP1, STEAP2, STK26, STON1, STXBP4, SULT1A3, SUSD1, SUSD6, SUV39H1, SVIL, SWAP70, SYCP2, SYNC, SYNE2, SYNM, SYNPO2L, SYTL2, SYTL3, TAAR2, TAAR5, TAF8, TAF9B, TAMALIN, TANGO2, TAPT1, TAS2R4, TBC1D2, TBC1D25, TBC1D4, TBX3, TCEA3, TCF12, TCF3, TCF4, TCHHL1, TCHP, TCP11, TCP11L2, TCTN1, TEAD1, TECR, TECRL, TEDDM1, TEKT1, TENT5B, TFDP2, TFEB, TGFB2, THRA, THRB, THRSP, THTPA, TIMP2, TIPE1, TLCD3B, TLE2, TLN2, TLR10, TLR5, TM2D1, TM2D3, TMBIM6, TMCC2, TMCO4, TMED4, TMED6, TMEM100, TMEM11, TMEM135, TMEM150A, TMEM182, TMEM216, TMEM219, TMEM220, TMEM242, TMEM254, TMEM53, TMEM70, TMEM94, TMEM98, TMOD1, TMPPE, TMPRSS4, TMT1B, TNFAIP8, TNFRSF11B, TNFRSF19, TNFSF10, TNFSF13, TNFSF13B, TNIP1, TNK2, TNNI3, TNRC18, TNRC6B, TOM1L2, TOX, TP53, TP63, TPCN1, TPD52L3, TPM1, TPRG1, TPX2, TRAF1, TRAF3IP3, TRAPPC6A, TRDN, TREH, TRIM16, TRIO, TRMT10A, TRMT10C, TRMT2B, TRNAU1AP, TSC22D1, TSHZ3, TSPAN10, TSPAN11, TSPAN14, TSPO2, TSSK4, TSTD1, TTC12, TTC23L, TTLL6, TTLL9, TTYH3, TXLNG, TXN2, TYK2, UBE2B, UBE2D4, UBE2O, UBQLN1, UBTD2, UGGT1, UNC93B1, UROD, USF3, USP15, USP2, USP28, USP32, USP45, USP54, USP9X, UTRN, VDAC1, VGLL3, VPS37B, VWA3B, VWF, WAPL, WBP1L, WDFY4, WDR37, WDR64, WEE2, WFIKKN1, WNT4, WNT5B, WNT9A, XKR6, XYLT1, YAF2, YTHDF1, YTHDF3, YWHAQ, ZBP1, ZBTB17, ZBTB20, ZBTB33, ZBTB38, ZBTB7B, ZBTB8B, ZC3H11A, ZC3H12C, ZC3H4, ZC3H7A, ZCCHC24, ZCCHC4, ZDHHC8, ZEB2, ZFHX3, ZFP36, ZFP57, ZFX, ZFYVE28, ZIC2, ZIC5, ZIM2, ZKSCAN2, ZMYM4, ZNF10, ZNF112, ZNF142, ZNF148, ZNF205, ZNF217, ZNF263, ZNF304, ZNF341, ZNF383, ZNF397, ZNF41, ZNF414, ZNF423, ZNF444, ZNF462, ZNF496, ZNF500, ZNF521, ZNF527, ZNF532, ZNF567, ZNF581, ZNF608, ZNF704, ZNF710, ZNF750, ZNF792, ZNF821, ZNF831, ZNF883, ZNRF1, ZP4, ZSCAN25
Column: Table_2.XLSX-down-geneId
Caption: each different peak, the IMF_H group showed 1,817 down-regulated genes and 611 up-regulated genes (**Supplementary Table 2**)  Click here for additional data file

Genes (403): AASS, ABCC8, ACACB, ACKR4, ACSS1, ACTBL2, ACTG2, ADAMTS19, ADAMTSL5, ADGRD2, ADGRG6, ADGRL3, ADRB1, AFF3, AGK, ALAS1, ALOX15, ANK1, ANO2, ANO4, APOA5, ARHGAP45, ARHGEF4, ASIC2, ASNS, ASPHD1, ATF3, ATG4A, ATL1, BATF3, BCOR, BHLHA9, BICDL2, BLM, BMAL1, BMP8B, BRINP3, C1QL1, C2, CA12, CABP1, CACNG4, CADPS, CALCB, CALD1, CAPN8, CCDC112, CCDC177, CCDC184, CCNO, CD160, CD1D, CD8A, CD8B, CD99, CDH12, CDH6, CDK15, CDK5R2, CELF4, CENPP, CFAP263, CHRM3, CHRM5, CHRNA2, CHST1, CLCA4, CLVS1, CLVS2, CNGB1, CNKSR1, CNNM1, CNTRL, COA7, COL8A2, CPA1, CPA4, CREG2, CSMD1, CTBP1, CTDP1, CTNNA3, CTNND2, CYP26A1, DCHS2, DDN, DGKG, DIXDC1, DLEU7, DLG1, DLG2, DLGAP3, DND1, DRC2, DTNBP1, DTX1, EBF1, ECEL1, EDC4, EEF1A1, EIPR1, EPHA6, EPHB2, EPN3, EPOP, EPS8L2, ERICH5, ETV3L, F5, FADS6, FAM170B, FAM184A, FBXL5, FGF12, FMO2, FOXA2, FOXE3, FOXF2, FOXG1, FOXP4, FRS2, FSCN1, FSD1L, FUT8, GABRA4, GABRB1, GAL, GALNT13, GALNT5, GALNT9, GALR1, GALR2, GALR3, GAS7, GASK1A, GATA6, GATAD2A, GATD1, GBA1, GCK, GDF6, GDF7, GDPD2, GGT1, GGT5, GLRB, GNLY, GNRH1, GPM6A, GPR25, GPR3, GPR45, GPR55, GRIP2, GRM2, GRM3, GRM6, GRM7, GUCY2D, HAPLN1, HAUS2, HAUS8, HCAR2, HDC, HMGB1, HMGN2, HOXA10, HOXA9, HPGD, HPSE2, HS6ST3, HTR1B, HTR6, IFIT3, IFITM5, IGSF9, IHO1, IL16, IL17RE, INA, INSM1, IRX6, ISLR2, JPH4, KAZN, KCND2, KCNH7, KCNIP4, KCNK1, KCNK10, KCNMB4, KCNV1, KL, KLHDC8A, KRT18, KRT8, KSR2, L3MBTL1, LAMP5, LGI2, LHX5, LMTK1, LMX1B, LOX, LPP, LRCH2, LRRC10, LRRC74A, LRRC8D, LRRFIP1, LTBP2, LTV1, LYPD1, MAPKAP1, MCM9, METAP1D, MIER2, MLNR, MPV17, MRGPRX2, MRPL11, MSMB, MTIF3, MTMR2, NAA11, NACAD, NAV2, NCOA2, NCOA7, NDRG4, NDUFAF5, NECTIN4, NEFL, NEMF, NETO1, NEUROD2, NGB, NGEF, NGFR, NHERF1, NKX2-4, NKX3-2, NOL4, NPBWR1, NRG3, NRXN1, NTM, NTRK3, OGFOD2, OGFR, ORC4, OTOA, OTOP1, OTX1, OVOL2, PABPC4L, PADI2, PAK5, PAMR1, PAPPA2, PCDH17, PCLO, PDE4B, PDE8B, PER2, PEX5L, PGR, PHTF2, PIK3CD, PIK3CG, PKP3, PLCXD2, PLCXD3, PLXNC1, PON1, POU4F1, POU5F1, PPFIA2, PPP2R2B, PRDM11, PROX1, PRPH, PRR18, PRSS2, PTCHD1, PTCHD4, PTGDR, PTPRO, RAC2, RASGEF1A, RBM47, RELN, REM2, REXO2, RFWD3, RFX4, RFX6, RGS8, RIMS1, RIN2, RNF151, RPH3AL, RPL18, RPRML, RPS3A, RSPO1, RSPO2, RTP3, S100A10, SACK1F, SCIN, SCN1A, SCN7A, SCRT2, SELPLG, SEZ6L, SH3PXD2A, SHD, SHISAL2B, SIDT1, SLC15A3, SLC1A2, SLC24A2, SLC25A5, SLC30A2, SLC35F4, SLC38A4, SLC39A2, SLC52A3, SLITRK3, SMAD9, SNAP91, SNX18, SNX19, SORBS2, SORCS1, SORCS3, SORL1, SOX30, SOX5, SPATS1, SPECC1, SPI1, SPINT1, SPIRE2, SPNS3, SPON2, SPTBN2, ST6GALNAC5, STOML3, STXBP4, SV2B, SYCE1, SYCE1L, SYT1, SYT14, TACR3, TAFA2, TAMALIN, TBC1D1, TBX20, TBX21, TCEAL1, TCF21, TDRD10, TEKT3, TENM2, TERT, TFAP2E, TGFA, TJAP1, TMEM130, TMEM200A, TMEM215, TMEM59L, TMEM72, TMEM9B, TOX2, TREML2, TRIL, TRIM50, TRIM67, TRPC3, TUB, UBL4B, UGT1A6, UNC79, VAT1L, VIPR1, VSX2, VWC2, WHRN, WNT1, WNT16, WNT2, XKR4, ZBTB35, ZC2HC1B, ZFR2, ZNF114, ZNF185, ZNF444, ZNF488
Column: Table_2.XLSX-up-geneId
Caption: each different peak, the IMF_H group showed 1,817 down-regulated genes and 611 up-regulated genes (**Supplementary Table 2**)  Click here for additional data file

Paper: PMC9581296
